Paper: PMC13595803
Gene lists read by software from the paper's tables and supplementary files (Rummagene). Names were converted to human gene symbols, whatever the organism studied; row order is not kept.

Column: 13148_2026_2191_MOESM3_ESM.xlsx-missing_data-Missing_data_summary_by_variable_and_diagnosis
Genes (27): BCOR, ASXL1, KRAS, ETV6, CEBPA, JAK3, GATA2, CSF3R, JAK2, TET2, TP53, NFE2, SETBP1, NPM1, ZRSR2, SAMD9, EZH2, CBL, RUNX1, SAMD9L, IDH2, IDH1, NRAS, SH2B3, NF1, PTPN11, STAG2
